Paper: PMC7831653 (part 4 of 5)
Source: Rummagene, which extracts columns of genes from supplementary tables. Genes are given as human symbols even where the study used another organism, and not in the table's order.

Column: mmc5.xlsx-sev_vs_mild_N-COVID_TcMeta-gene
Genes (1304): AAK1 AAMP AATF ABCF1 ABHD14A ABTB1 ACAA1 ACAP1 ACBD3 ACBD6 ACIN1 ACTG1 ACTR2 ADAR ADD1 ADH5 AGL AGO2 AHI1 AHNAK AIMP1 AIP AKAP13 AKAP17A AKAP5 AKAP9 AKNA AKR7A2 AKT1 ALDH9A1 ALG5 ALOX5AP ANK3 ANKLE2 ANKRD11 ANKRD12 ANKRD13D ANKRD36 ANKRD36B ANKRD36C ANKRD39 ANP32A ANP32B ANP32E ANXA1 ANXA11 ANXA2 ANXA5 ANXA6 ANXA7 AP2B1 AP2M1 APBB1IP APEX1 APLP2 APMAP APOBEC3G AQP3 ARAP2 ARB2A ARCN1 ARF1 ARFGAP2 ARFGAP3 ARFGEF1 ARGLU1 ARHGAP10 ARHGAP15 ARHGAP30 ARHGEF1 ARHGEF9 ARID4A ARID4B ARID5B ARL1 ARL14EP ARL16 ARL4C ARL6IP1 ARL6IP5 ARPC1B ARPC2 ARPC3 ARPC5 ASCC3 ASH1L ATAD2B ATF6B ATF7IP ATG5 ATM ATP1B3 ATP2B1 ATP5F1B ATP5F1C ATP5F1E ATP5ME ATP5MG ATP5MK ATP5PO ATP6AP1 ATP6AP2 ATP6V0E1 ATRX ATXN10 ATXN7L3B AVEN BAG5 BAZ1A BAZ1B BBX BCAP31 BCAS2 BCL2 BDP1 BEX4 BFAR BIN1 BIN2 BLOC1S4 BLVRB BOD1L1 BORCS6 BPTF BRD1 BRD10 BRD7 BRD9 BST2 BTAF1 BTG1 BTN3A2 BUB3 BUD23 C11orf58 C12orf57 C12orf75 C14orf119 C1GALT1 CALCOCO2 CALM1 CALM2 CALR CANX CAP1 CAPG CARHSP1 CASK CASP8 CAST CBLB CCDC12 CCDC167 CCDC25 CCDC47 CCDC71L CCDC91 CCDC93 CCM2 CCND2 CCNDBP1 CCNL1 CCNL2 CCNY CCPG1 CCSER2 CCT2 CCT3 CCT4 CCT5 CCT6A CCT7 CD2 CD247 CD27 CD2BP2 CD3D CD3G CD46 CD48 CD5 CD52 CD53 CD55 CD63 CD81 CD82 CD84 CD96 CDC123 CDC40 CDC42 CDC5L CDK11A CDK11B CDK12 CDK13 CDKN1B CDKN2D CDV3 CEBPD CEMIP2 CENPC CEP164 CEP57 CEP68 CEP78 CERT1 CFDP1 CFL1 CFLAR CGAS CHD1 CHD3 CHD4 CHD6 CHMP2A CHMP2B CHMP4A CHMP4B CHURC1 CIAO1 CIB1 CIRSR CLEC2D CLIC1 CLINT1 CLPTM1L CLTA CNOT2 CNOT4 CNOT6L CNPY2 CNTRL COIL COMMD2 COMMD6 COMMD7 COPA COPE COPS5 COPS6 CORO1A CORO7 COX7C COXFA4 CPNE1 CPNE3 CRBN CRCP CREB3L2 CREBBP CREBRF CREBZF CRIP1 CSAD CSNK1A1 CSNK1G2 CSNK2A2 CSNK2B CSPP1 CSTB CTCF CTR9 CTSD CTSW CTSZ CUL3 CUTC CWC25 CWC27 CXCR4 CXCR6 CYB561D2 CYBA CYLD CYSLTR1 CYTH1 CYTIP DAD1 DBNL DCP2 DCTN3 DDB2 DDHD1 DDOST DDRGK1 DDX1 DDX17 DDX18 DDX24 DDX27 DDX39A DDX39B DDX3X DDX42 DDX46 DDX5 DEK DENND2D DERL1 DGKZ DHPS DHRS7 DHX36 DHX9 DIAPH1 DIDO1 DMTF1 DNAJA1 DNAJA2 DNAJB1 DNAJB11 DNAJB14 DNAJB6 DNAJC1 DNAJC21 DNAJC3 DNAJC7 DNAJC8 DNASE1 DNASE2 DNM2 DNMT1 DNPEP DNTTIP1 DNTTIP2 DOCK10 DOCK2 DOCK8 DOK2 DTD1 DTNBP1 DUS1L DYNC1H1 DYNLL1 DYNLRB1 DYRK2 EAPP ECH1 ECHS1 ECI2 EDF1 EEF1A1 EEF1D EEF2 EFHD2 EHBP1L1 EHMT1 EHMT2 EID1 EIF2AK2 EIF3A EIF3D EIF3G EIF3I EIF4A2 EIF4A3 EIF4H EIF5 EIF6 ELF1 ELP6 EMC3 EMC4 EMC7 EMG1 EML4 ENO1 EPB41 ERCC6 ERICH1 ERP29 ERP44 ETS1 EVA1B EVI2B EVL EXOC4 EXOG EXOSC6 EXOSC7 EZR FAF1 FAM107B FAM111A FAM133B FAM50A FAM89B FARSA FAU FBXL15 FBXO32 FDPS FERMT3 FIP1L1 FKBP11 FKBP2 FKBP3 FKBP5 FLNA FMNL1 FNBP1 FNBP4 FOXO1 FTH1 FUS FYB1 FYN G3BP2 GALM GALNT1 GAMT GATD3 GBP2 GBP4 GBP5 GCC2 GDI2 GGA1 GGNBP2 GHITM GIMAP1 GIMAP4 GIMAP7 GIMAP8 GLCCI1 GLIPR1 GLOD4 GLRX GMFG GMPS GNAI2 GNAS GNB1 GNPTAB GOLGA4 GOLGA8B GOLGB1 GON4L GOPC GOSR1 GPATCH2 GPATCH8 GPRIN3 GRB2 GRK2 GRK6 GSDMD GSPT1 GSTP1 GTF2B GTF2I GTPBP4 GZMA GZMB GZMK H1-10 H1-2 H1-3 H1-4 H2AC20 H3-3A H3-3B H4C3 HACD3 HAGH HAVCR2 HBA1 HBA2 HBB HBP1 HCLS1 HCST HDAC1 HDGF HEBP2 HELB HELZ HERC5 HERPUD1 HEXD HK1 HLA-A HLA-B HLA-C HLA-DPB1 HLA-DQB1 HLA-DRB1 HLA-E HM13 HMGB1 HMGB2 HMGXB4 HNRNPA2B1 HNRNPA3 HNRNPAB HNRNPC HNRNPD HNRNPDL HNRNPF HNRNPH3 HNRNPK HNRNPL HNRNPM HNRNPR HNRNPU HNRNPUL1 HOOK3 HP1BP3 HSH2D HSP90AA1 HSP90AB1 HSP90B1 HSPA1A HSPA5 HSPA9 HSPD1 HTATSF1 HUWE1 ICAM3 ICE1 IDH3G IER2 IFI16 IFI44 IFI6 IFNGR1 IGBP1 IGSF8 IK IKZF1 IKZF3 IL27RA IL2RG IL7R ILF2 ILF3 IMP3 INO80 IQGAP1 IQGAP2 IRF1 IRF2 IRF3 IRF9 ISG20 ITFG2 ITGA4 ITGB1 ITGB7 ITM2A ITM2B ITPR2 ITSN2 JAK1 JAML JUNB JUND KAT6B KAT7 KATNA1 KDM1A KDM2A KDM5A KIAA0232 KIF2A KIF5B KIN KIZ KLF13 KLF2 KLF6 KLF9 KLHDC2 KLHDC4 KLRD1 KMT2A KMT2B KMT2C KMT2E KMT5A KRR1 LAPTM4A LARP7 LARS1 LAS1L LAX1 LBR LCK LCP1 LDHA LEO1 LEPROTL1 LGALS1 LGALS3 LGALS3BP LIME1 LIMS1 LMAN1 LMAN2 LPGAT1 LPIN1 LPIN2 LRPAP1 LRRFIP2 LSP1 LUC7L3 LUZP1 LZIC M6PR MACF1 MACO1 MACROH2A1 MAEA MAGED2 MALT1 MAN1A2 MANF MAP1LC3B MAP2K2 MAP4 MAP4K4 MARCHF7 MARCHF9 MBD2 MBD4 MBP MBTPS1 MCM5 MDH1 MDH2 MED10 MED11 MED4 MED8 MESD MGAT1 MGMT MGST3 MIA2 MIA3 MICU2 MIDN MIER1 MIF MINDY2 MIS18BP1 MLEC MLF2 MLLT6 MNAT1 MORC3 MORF4L1 MPHOSPH10 MPHOSPH8 MRPL18 MRPL21 MRPL34 MRPL40 MRPL46 MRPS10 MRPS11 MRPS18B MRPS7 MRPS9 MSN MTCH1 MTDH MTERF4 MTF2 MTLN MTMR4 MTPN MTRFR MX1 MXD4 MYCBP2 MYDGF MYL12A MYL12B MYO1F MYO1G N4BP1 N4BP2L2 NAA20 NACA NAE1 NAP1L1 NAP1L4 NASP NBN NBPF19 NCK2 NCOA1 NCOR1 NCOR2 NDFIP1 NDRG1 NDUFA9 NDUFB8 NDUFC2 NDUFS2 NDUFS3 NDUFS5 NDUFV1 NDUFV2 NECAP1 NELFB NEMF NFATC3 NFKBIA NFYB NGLY1 NIFK NIPAL3 NIPBL NKAP NKTR NME2 NOC2L NOL7 NOL8 NOL9 NOP14 NOP53 NR3C1 NRBF2 NRBP1 NRDC NSA2 NSD1 NSD3 NSG1 NSMCE2 NSMCE3 NSMCE4A NUB1 NUCKS1 NUCLEOLIN NUDC NUDT16L1 NUDT2 NUDT5 NUMA1 OAS1 OAZ1 OBI1 OCIAD1 ODF2L OFD1 OPTN ORMDL1 ORMDL3 OSBP OSBPL8 OST4 OSTF1 OTULIN OXCT1 PA2G4 PABPC1 PAFAH1B1 PAK2 PARK7 PARL PARP1 PARP4 PATJ PAXBP1 PBDC1 PBXIP1 PCBP2 PCM1 PCMT1 PCMTD1 PCSK1N PCSK7 PDCD10 PDCD6 PDCD7 PDE3B PDE4D PDHA1 PDHB PDIA3 PDIA6 PEBP1 PFDN5 PGK1 PHAX PHB1 PHF10 PHF11 PHF14 PHF20L1 PHF3 PHKB PHYKPL PIAS1 PIGBOS1 PIK3IP1 PIK3R1 PILRB PIP4K2A PITPNB PJA2 PKM PKNOX1 PLEC PMF1 PNISR PNKP PNN PNP POLR2B POLR2C PPA1 PPHLN1 PPIB PPID PPIG PPIH PPIL4 PPM1G PPP1R10 PPP1R12A PPP1R14B PPP1R15A PPP1R2 PPP1R7 PPP2R2A PPP4R3A PPP6R1 PPP6R2 PRDM1 PRDX1 PRDX6 PREX1 PRF1 PRH1 PRKCSH PRKDC PRMT1 PRP4K PRPF31 PRPF4 PRPF40A PRPF6 PRPF8 PRPSAP2 PRR14L PRR5 PRRC2B PRRC2C PSIP1 PSMA1 PSMA2 PSMA3 PSMA4 PSMA5 PSMA7 PSMB1 PSMB2 PSMB3 PSMB6 PSMB7 PSMB8 PSMB9 PSMC5 PSMD1 PSMD11 PSMD13 PSMD2 PSMD4 PSMD6 PSMD7 PSMD8 PSME2 PSPC1 PSTPIP1 PTGES3 PTPN1 PTPN22 PTPN4 PTPN6 PTPN7 PTPRA PTPRC PUF60 PURA PWWP2A R3HCC1L RAB11FIP1 RAB14 RAB27A RAB2A RAB7A RAB8A RAB8B RABAC1 RAD23B RALA RALGDS RAN RAP1B RASA3 RASAL3 RASSF1 RBM22 RBM25 RBM28 RBM3 RBM33 RBM39 RBM4 RBMX2 RBPJ RCAN3 RECQL REEP5 REL RESF1 RFC1 RIC3 RIGI RINL RIOK1 RIOK2 RIOK3 RIPK1 RIPOR2 RNASET2 RNF113A RNF125 RNF13 RNF168 RNF213 RNF216 RNF8 RNH1 RNMT RO60 ROMO1 RRBP1 RRP36 RSBN1 RSBN1L RSF1 RTCB RTF1 RTF2 RTN4 RUNX3 S1PR4 SAFB2 SAMD9 SAMD9L SAMHD1 SAMM50 SAP18 SARAF SART3 SAT1 SBNO1 SCAF11 SCAMP2 SCAND1 SCAPER SCFD1 SCPEP1 SDAD1 SDHA SDHAF2 SEC11A SEC11C SEL1L SELENOS SELPLG SENP6 SEPTIN6 SEPTIN7 SERBP1 SERF2 SERPINB1 SET SETD2 SETD5 SETX SF1 SF3A3 SF3B1 SF3B2 SFSWAP SH3BGRL3 SH3BP5 SH3KBP1 SHPRH SINHCAF SIPA1 SIRT2 SIRT7 SKAP1 SKP1 SLAIN2 SLAMF1 SLC25A36 SLC25A45 SLC2A4RG SLC35B1 SLC35D2 SLC3A2 SLC4A1AP SLC75A1 SLCO3A1 SLF1 SLFN12L SLFN5 SLTM SLU7 SMAP1 SMAP2 SMARCA5 SMARCC1 SMARCC2 SMARCE1 SMC1A SMC3 SMC5 SMCHD1 SMDT1 SMG6 SMIM7 SMU1 SNRNP200 SNRNP70 SNRPB SNRPD2 SNRPD3 SNRPN SNW1 SNX2 SNX6 SON SP100 SP110 SP140L SPAG9 SPART SPCS2 SPCS3 SPG7 SPINT2 SPOCK2 SPOP SPTAN1 SPTY2D1 SQSTM1 SRGN SRI SRP14 SRP54 SRP72 SRPK2 SRRM1 SRRM2 SRSF11 SRSF3 SRSF4 SRSF5 SRSF7 SSB SSBP1 STAG1 STAT3 STAT4 STAT5B STAU1 STING1 STK10 STK17B STK38 STK4 STMN3 STX5 STX8 SUCLG1 SUN2 SUPT16H SUPT20H SUPT6H SURF4 SUZ12 SYAP1 SYNE2 SYNRG SYS1 SYTL2 SYTL3 TACC1 TAF15 TAF1D TAF3 TAF7 TALDO1 TARS3 TAX1BP1 TBC1D22A TBCB TBCC TCEAL4 TCF25 TCF7 TECR TERF2IP TFAM TFDP2 TFG TGFB1 TGOLN2 TGS1 THAP12 THEM4 THRAP3 THUMPD1 THUMPD3 TIPARP TIPRL TLK1 TLN1 TMA7 TMBIM4 TMBIM6 TMC6 TMED10 TMED4 TMED9 TMEM14B TMEM14C TMEM208 TMEM59 TMEM63A TMEM87A TMF1 TMOD3 TMPO TMSB10 TMX4 TNFAIP3 TNFAIP8 TNFRSF1B TNFRSF25 TNFSF10 TNRC6B TOMM20 TOMM5 TOP1 TOP2B TOX4 TPI1 TPM3 TPR TRADD TRAF3IP3 TRAF5 TRAPPC10 TRAPPC4 TRAPPC6A TRIM38 TRIP11 TRIP12 TRMT10C TRPC4AP TSC22D3 TSEN54 TSFM TSPAN32 TSPO TSR3 TTC1 TTC14 TTN TTPAL TUBA1A TUBA1B TUBA4A TUBB4B TUBGCP2 TUT4 TXLNA TXLNG TXNDC12 TXNIP TXNRD1 TYMP TYW1 U2SURP UBB UBC UBE2B UBE2H UBE2M UBE2R2 UBR2 UBR4 UBTF UBXN1 UBXN4 UFC1 UPF3A UPF3B UQCR11 URI1 USP1 USP11 USP15 USP16 USP25 USP7 USP8 UTP18 UTP3 UTRN UVRAG VAMP2 VAMP5 VAPB VASP VCP VDAC2 VDAC3 VEGFB VIM VIRMA VPS13C VPS28 VPS33A VPS35 VPS36 VPS4B VSIR WAC WAS WASF2 WDR33 WHAMM WIPI2 WNK1 WSB1 WWC3 XAF1 XBP1 XPA XPC XPO1 XRCC5 XRCC6 XRN1 XRN2 XRRA1 YIPF3 YIPF5 YPEL2 YTHDC1 YTHDF2 YWHAB YWHAZ YY1 ZBTB1 ZBTB24 ZBTB35 ZBTB38 ZBTB7A ZC3H13 ZC3H14 ZC3H18 ZCRB1 ZDHHC24 ZFC3H1 ZFP14 ZFYVE16 ZMAT2 ZMYM4 ZNF106 ZNF148 ZNF207 ZNF217 ZNF224 ZNF24 ZNF274 ZNF331 ZNF33A ZNF37A ZNF394 ZNF652 ZNF708 ZNF721 ZNF75A ZNF800 ZNF83 ZNF830 ZNHIT1 ZNHIT3 ZRANB2

Column: mmc5.xlsx-DE_sev_vs_mild_N-COVID_DCMeta-gene
Genes (18): ATP5F1E CALM1 CD74 COMMD6 CRIP3 GNAS HBB HLA-C HLA-DQA2 HSP90AA1 HSP90AB1 MLEC PRPF40A RNASET2 TLN1 UBC VMA21 XRCC5

Column: mmc5.xlsx-DE_sev_vs_mild_NCOVID_monoMeta-gene
Genes (577): ABCD4 ABHD8 ACBD3 ACBD6 ACTR2 ADRM1 AGTRAP AIFM1 AKAP13 AKAP9 AKNA ALDH2 ALDH3B1 ANAPC5 ANKRD11 ANKRD13D ANP32A ANP32B ANXA1 ANXA2 ANXA5 AP2M1 APBB1IP APLP2 APOC1 APPL1 ARCN1 ARHGAP10 ARHGAP18 ARHGAP26 ARID4B ARID5B ARL4A ARPC1B ARPC2 ARPC5 ASAP1 ATG3 ATP1B1 ATP5F1E ATP5MC2 ATP5ME ATP5MK ATP6AP2 ATP6V0B ATP6V0C ATP6V0D1 ATPAF2 AURKAIP1 BCL2 BECN1 BEX4 BID BLVRB BNIP2 BOD1L1 BPTF BST1 C1QBP C5AR1 CALHM6 CALM1 CALR CAMK1 CAMKK2 CANX CAP1 CAPG CAPN2 CAT CCDC47 CCNL1 CCNL2 CCPG1 CCT2 CCT3 CCT5 CCT6A CCT7 CD14 CD1D CD2BP2 CD300E CD300LF CD63 CD74 CD86 CDA CDC40 CDC5L CDK11B CDV3 CEBPD CEP170 CERT1 CFL1 CFP CHD1 CHLSN CHMP2A CHMP4A CITED4 CLEC5A CLINT1 CNOT4 CNPY2 COA6 COMMD6 COPB2 COPE CORO1A CORO1B COX7C COXFA4 CPNE3 CPVL CRCP CSNK1A1 CSNK1D CSNK1G2 CSTB CTSH CTSS CUL2 CUL3 DBNDD2 DBNL DCAF13 DCTN3 DCTPP1 DDX18 DDX24 DDX27 DDX3X DDX46 DDX5 DGKD DHRS4 DHX36 DHX9 DIAPH2 DNAJB12 DNAJC1 DNAJC21 DNAJC7 DNAJC8 DNMT1 DNTTIP2 DOCK8 DYNC1H1 DYNC1LI2 ECHS1 EFHD2 EID1 EIF2AK4 EIF2S1 EIF3B EIF3D EIF4H EIF5 EIF6 EMC7 EMILIN2 ENO1 ERP29 EXOC7 EXOSC7 FAM107B FCGR2A FCGRT FCN1 FDPS FGL2 FIBP FKBP5 FKBP8 FN3KRP FOS FOXN3 G3BP2 GALK1 GLYR1 GNAI2 GNAS GNPDA1 GOLGA3 GOPC GPAT3 GRB2 GRK2 GSN GSPT1 H1-3 H1-4 H2AC20 H3-3A H3-3B H4C3 HADHA HAMP HBA2 HBB HCST HDGF HEBP2 HECTD1 HERPUD1 HK1 HLA-A HLA-B HLA-C HLA-DPA1 HLA-DQA1 HLA-DQA2 HLA-DRA HLA-DRB1 HMGB1 HMGXB4 HNRNPA2B1 HNRNPA3 HNRNPAB HNRNPD HNRNPDL HNRNPR HNRNPU HOOK3 HOXB2 HSD17B10 HSD17B12 HSP90AA1 HSP90AB1 HSP90B1 HSPA4 HSPA5 HSPA9 HSPD1 HTT ICAM3 IDH2 IER2 IFITM2 IFITM3 IFNAR2 IFNGR1 IGSF6 IK IKBIP IL17RA ILF2 ILF3 IMMT IMP3 INO80 IQGAP2 IRAK3 IRS2 ITGAX ITM2B JAK1 JUN JUND KCNMA1 KDM2A KIF5B KLF13 KLF3 KLF6 KMT2E LARS1 LBR LCP1 LGALS2 LIMS1 LMAN1 LMAN2 LMO2 LPIN2 LRMDA LRPAP1 LTA4H LY96 M6PR MAP2K2 MAP4 MAP4K4 MBD2 MBP MDH1 METRNL MIF MLEC MPEG1 MPHOSPH10 MPHOSPH8 MRC1 MRPS10 MS4A6A MSN MTDH MTPN MX1 MYCBP2 MYL12A MYO1F NCF2 NCOA1 NCOR1 NDUFA9 NDUFAB1 NDUFB1 NDUFB8 NDUFC2 NDUFS2 NDUFV1 NFIL3 NFKBIA NFKBID NIFK NIN NKAP NME2 NOL7 NPC2 NR3C1 NRBP1 NSA2 NSD3 NSMCE4A NUCKS1 NUCLEOLIN NUDC OGFRL1 OSBPL11 OSBPL8 OST4 OTULIN P4HB PA2G4 PABPC1 PACSIN2 PAFAH1B1 PAK1 PAK2 PARK7 PARL PARP4 PARVB PCBP2 PCM1 PCMT1 PDCD6 PDIA3 PDIA6 PDLIM2 PDXK PEBP1 PEPD PET100 PGM2 PGP PHB1 PHF20 PHPT1 PID1 PIH1D1 PIK3R1 PLAAT3 PLAUR PLBD1 PLD4 PLEKHM2 PLEKHO1 PLIN2 PLXDC2 PNN POMC PPM1G PPP1R10 PPP1R12A PPP1R14B PPP2R2A PRELID1 PRKAG2 PRKCSH PRKDC PRMT1 PRPF31 PRPF40A PRRC2C PSIP1 PSMA2 PSMA7 PSMB1 PSMB3 PSMB6 PSMC5 PSMD1 PSMD13 PSMD2 PSMD8 PSME2 PSTPIP1 PTAFR PTPN6 PTPRE PTPRJ PTTG1IP PUF60 RAB10 RAB11FIP1 RAB20 RAB2A RAB32 RAB5C RAB7A RAB8A RALA RALBP1 RALGDS RAN RBM33 RBM39 RCOR1 REEP5 RETN RFC1 RGS2 RIC8A RILPL2 RIOK3 RNASET2 RNF169 RNF213 RNH1 RRBP1 RTCB RTF2 RTN4 SAMHD1 SAP30 SBNO1 SCAMP2 SDF2L1 SEC61G SELENOP SEPTIN7 SERBP1 SERF2 SF3A3 SF3B2 SH3KBP1 SH3TC1 SIPA1L1 SIRAL2 SLC25A37 SLC35E2B SLC39A1 SLC3A2 SLC66A2 SLC75A1 SLCO3A1 SMAP2 SMARCC1 SMC1A SMC3 SMC5 SNRNP200 SNRPB SNX2 SNX29 SNX3 SON SPCS3 SPOP SPSB2 SQOR SRA1 SRP72 SRP9 SRPK2 SRRM1 SRRM2 SRSF4 SRSF5 SRSF7 SSB ST3GAL1 STAU1 STK17B STX10 STX8 SUPT16H SUZ12 SYNCRIP TACC1 TAF10 TAF7 TALDO1 TBC1D1 TBC1D22A TBCA TBL1X TCF25 TCOF1 TCP1 TFAM TGFBI TGOLN2 TGS1 THEMIS2 THRAP3 THUMPD3 TIMM22 TLN1 TMA7 TMBIM4 TMBIM6 TMED9 TMOD3 TMPO TMSB10 TNFAIP8 TNFSF13B TOX4 TPM3 TPR TPT1 TRAPPC10 TRIP12 TSEN34 TSPO TSSC4 TSTD1 TUBA1A TUBA1B TUBGCP2 TXNDC12 TXNRD1 TYMP TYROBP U2SURP UBB UBC UBE2L3 UBTF UBXN4 UPF3B UQCRC1 URI1 USP10 USP15 USP3 UTP18 UTRN UVRAG VAMP2 VASP VDAC2 VDAC3 VPS13C VPS35 VPS36 VSIR WASF2 WIPI2 XPC XPO1 XRCC5 YTHDF2 YWHAB ZBTB24 ZC3H18 ZFP36 ZMYM4 ZNF106 ZNF394 ZRANB2
